Paper: PMC9925722
Source: Rummagene, which extracts columns of genes from supplementary tables. Genes are given as human symbols even where the study used another organism, and not in the table's order.

Column: 41598_2023_29800_MOESM2_ESM.xlsx-Sheet1-Analysis_of_all_duplicated_M14_carboxypeptidase_genes_and_predicted_proteins_within_the_A_B_subfamily; 41598_2023_29800_MOESM2_ESM.xlsx-Sheet2-Unnamed_1; 41598_2023_29800_MOESM2_ESM.xlsx-Sheet2-Pseudoenzyme; 41598_2023_29800_MOESM2_ESM.xlsx-Sheet3-Unnamed_0; 41598_2023_29800_MOESM2_ESM.xlsx-Sheet3-Unnamed_6; and 1 more
Caption: Supplementary Information 2
Genes (9): CPA1 CPA2 CPA3 CPA4 CPA5 CPA6 CPB1 CPB2 CPO
